Paper: PMC11799156
Gene lists read by software from the paper's tables and supplementary files (Rummagene). Names were converted to human gene symbols, whatever the organism studied; row order is not kept.

Column: 41598_2025_88882_MOESM1_ESM.xlsx-Table_S2__anoikis-related_genes-Gene_Symbol
Genes (739): ABHD2 ABHD4 ABL1 ACP1 ACTB ACTG1 ACTN4 ADAM12 ADAMTSL1 ADCY10 ADGRG1 ADIPOQ AFAP1L1 AFP AGK AKT1 AKT2 AKT3 ALDH1A1 ANGPTL2 ANGPTL4 ANKRD13C ANXA2 ANXA5 APOBEC3G AR ARHGDIA ARHGDIB ARHGEF28 ARHGEF7 ARVCF ATF2 ATF4 ATOH8 ATP2A3 ATP6V1F ATP6V1H BAD BAG1 BAG4 BAK1 BAX BCAR1 BCL10 BCL2 BCL2L1 BCL2L11 BCL2L15 BCL2L2 BDNF BID BIN1 BIRC2 BIRC3 BIRC5 BLTP2 BMF BMI1 BMP2 BMP4 BMP6 BMP7 BMPR2 BNIP3 BNIP3L BRAF BRCA1 BRCA2 BRD4 BRMS1 BSG BST1 BST2 BTRC BUB1 BUB3 C5AR1 CALR CAMTA1 CAPNS1 CARD10 CASP10 CASP14 CASP2 CASP3 CASP6 CASP7 CASP8 CASP9 CAST CAT CAV1 CBL CBS CCAR2 CCDC178 CCDC80 CCL5 CCN1 CCN2 CCN6 CCND1 CCR7 CCT5 CD151 CD24 CD274 CD36 CD44 CD63 CD99 CDC25C CDC42 CDCP1 CDH1 CDH2 CDH3 CDH5 CDK1 CDK11A CDK11B CDK2 CDKN1A CDKN1B CDKN2A CDKN3 CDX2 CEACAM1 CEACAM3 CEACAM4 CEACAM5 CEACAM6 CEACAM8 CEBPB CEMIP CENPF CFLAR CHEK2 CHI3L1 CHUK CLDN1 CLDN18 CLDN6 CLIC4 CLPTM1 CLPTM1L CLU CMA1 COL13A1 COL17A1 COL4A2 COPS5 CPEB2 CPT1A CRABP2 CRIPTO CRYAB CRYBA1 CSF1 CSF1R CSF2 CSF3 CSK CSNK2A1 CSPG4 CTBP1 CTNNA1 CTNNB1 CTNNBIP1 CTNND1 CTTN CXADR CXCL1 CXCL12 CXCL14 CXCL8 CXCR1 CXCR4 CYCS CYP3A4 DAP3 DAPK1 DAPK2 DFFA DGAT2 DIABLO DLG1 DLK1 DNMT1 DOC2B DOCK1 DOK2 DUSP19 DUSP4 DYNLL2 E2F1 EDA2R EDAR EDIL3 EDNRA EDNRB EEF1A1 EEF1A2 EEF2K EFHD2 EGF EGFL7 EGFR EHMT2 EI24 EIF2AK3 EIF4EBP1 ELANE ELAVL1 ELK1 ENDOG EP300 EPHA2 EPHB6 EPO ERBB2 ERBB4 ESR2 ETS1 ETV4 ETV7 EZH2 EZR F10 F3 F9 FADD FAS FASLG FASN FBLIM1 FBLN7 FER FGF1 FGF2 FGFR1 FLNA FN1 FOSL1 FOXA1 FOXC2 FOXO3 FOXP1 FRZB FYN GALNT4 GATA6 GDF2 GKN1 GLI1 GLI2 GLO1 GLUD1 GNE GRB2 GRHL2 GRN GRSF1 GSK3B GSN GSTP1 GZMB HAVCR2 HDAC6 HGF HIF1A HIP1R HK2 HMCN1 HMGA1 HMOX1 HOXA10 HOXA9 HRAS HRC HSP90B1 HSPA1A HSPB1 HTRA1 HTRA2 HTRA3 ICAM1 ID2 ID4 IFI27 IFI6 IFNG IGBP1 IGF1 IGF1R IGF2 IGF2BP3 IGFBP3 IGFBP5 IKBKE IKBKG IKZF3 IL10 IL11 IL17A IL1A IL1B IL1RAP IL2 IL3 IL4 IL6 ILK INHBB INS INSR IQGAP1 IRF6 IRS1 IRX1 ISM1 ITGA2 ITGA3 ITGA4 ITGA5 ITGA6 ITGA8 ITGAV ITGB1 ITGB1BP1 ITGB2 ITGB3 ITGB4 ITGB5 ITPRIP IVL JAG1 JUN JUP KDM3A KDR KEAP1 KHDRBS3 KIF14 KIF18A KITLG KL KLF12 KLF4 KLF5 KRAS KRT10 KRT14 KRT15 KRT17 KRT18 L1CAM LAMA1 LAMA3 LAMA5 LAMB1 LAMB3 LAMC1 LAMC2 LATS1 LATS2 LCK LDHA LEF1 LGALS1 LGALS3 LGALS8 LIF LMO3 LPAR1 LPCAT1 LRP1 LTA LTB4R2 LTF LYPD1 MAD2L1 MAOA MAP1LC3A MAP2K1 MAP2K2 MAP2K3 MAP2K4 MAP3K1 MAP3K14 MAP3K7 MAP3K8 MAPK1 MAPK10 MAPK11 MAPK14 MAPK3 MAPK8 MAVS MCAM MCF2 MCL1 MDK MDM2 ME1 MEGF11 MERTK MET MGAT5 MIA MID1 MMP11 MMP13 MMP2 MMP3 MMP7 MMP8 MMP9 MNX1 MOB2 MPO MRTFA MSLN MST1 MST1R MTA1 MTDH MTOR MUC1 MUC4 MYBBP1A MYC MYH9 MYO5A NAT1 NCOA3 NDN NDRG1 NFE2L2 NFKB1 NFKB2 NGF NGFR NKX2-1 NKX3-1 NME1 NMU NNT NOS2 NOS3 NOTCH1 NOTCH3 NOTCH4 NOX4 NQO1 NR4A1 NR4A2 NR4A3 NRAS NRP1 NTF3 NTF4 NTRK1 NTRK2 NTRK3 NUDT1 NUMBL OAS2 OCLN OGT OLFM3 ONECUT1 PAK1 PAK2 PAK3 PAK4 PAK6 PARP1 PBK PCMT1 PCNA PDCD4 PDCD6IP PDGFB PDGFRB PDK1 PDK4 PDPK1 PECAM1 PF4 PHLDA1 PHLDA2 PIK3C2B PIK3CA PIK3CB PIK3CG PIK3R1 PIK3R2 PIK3R3 PIN1 PIP5K1C PITPNC1 PLA2G1B PLAT PLAU PLAUR PLG PLK1 PML PON2 PPARG PPM1F PPP1R13B PPP2CA PPP2R1A PPP2R2A PPP2R2D PPP2R5A PRDM1 PRDX1 PRDX4 PRG2 PRKAA1 PRKAA2 PRKACA PRKCA PRKCI PRKCQ PRKD1 PRNP PRP4K PRPF8 PTEN PTGS2 PTHLH PTK2 PTK2B PTK6 PTPA PTPN1 PTPN11 PTPN12 PTPN3 PTRH2 PXN PYCARD QSOX1 RAB25 RAB27A RAB27B RAB5A RAC1 RAC3 RACGAP1 RACK1 RAD9A RAF1 RALGDS RANBP9 RAP1A RARA RB1 RBFOX2 RBL2 RBP1 RELA RET RHOA RHOB RHOC RHOD RHOG RHOQ RIPK1 ROCK1 ROCK2 ROR1 RPS6KA3 RPS6KB1 S100A10 S100A11 S100A4 S100A7 S100A8 S100A9 S1PR1 SALL4 SATB1 SBSN SCD SCRIB SDC4 SDCBP SEMA7A SERPINA1 SERPINB1 SERPINB5 SERPINE1 SESN1 SESN2 SESN3 SETD2 SFN SFRP1 SGK1 SH2B3 SH3GLB1 SHC1 SIK1 SIK2 SIRPA SIRT1 SIRT3 SIRT6 SIX1 SKI SKP1 SKP2 SLC2A1 SLC2A2 SLC39A6 SLCO1B3 SLPI SMAD1 SMAD3 SMAD4 SMAD7 SMARCB1 SMARCE1 SMPD1 SNAI1 SNAI2 SNAI3 SNCG SNX1 SOD2 SORT1 SOX9 SP1 SPHK1 SPIB SPINK1 SPOP SPP1 SPTA1 SRC SRGN SRPX2 SRSF3 SS18 SSX1 STAT1 STAT3 STK11 STK38 STRN4 STX2 SYDE1 TAGLN TBX3 TCF7L2 TF TFAP2C TFDP1 TFF3 TGFB1 TGFB2 TGFBR1 TGFBR2 TGM1 THBS1 THY1 TIAM1 TIMP1 TJP1 TLE1 TLE5 TLN1 TLN2 TLR3 TMEM43 TNC TNF TNFRSF10B TNFRSF12A TNFRSF1A TNFSF10 TP53 TP53I11 TP63 TP73 TPM1 TPP2 TRAF2 TRIM16 TRIM28 TRIM31 TRIM50 TRIM62 TRIP12 TSC2 TSG101 TUBB3 TWIST1 UBAP2 UBE2C UBE2S UBR4 UCHL1 USP11 USP9X VASH1 VCL VEGFA VIM VPS37A VSNL1 VTCN1 VTN WIPF1 WNT2 WNT5A WT1 WWP1 WWTR1 XAF1 XDH XIAP XRCC5 YAP1 YWHAE YWHAZ ZBTB7A ZEB1 ZEB2 ZG16B ZKSCAN3 ZNF304 ZNF32

Column: 41598_2025_88882_MOESM1_ESM.xlsx-Table_S4_anoikis-related_DEGs-WNT2
Genes (104): ADAM12 ADAMTSL1 ADIPOQ AFP AR ATOH8 BMP6 BRCA2 BUB1 CCN6 CD36 CDH3 CDK1 CDKN2A CEMIP CENPF CHI3L1 CLDN1 CLDN6 CMA1 CRABP2 CRYAB CSF2 CXCL1 CXCL8 CYP3A4 E2F1 ELANE EPO ETV4 FGF2 FLNA FRZB GKN1 GSN HOXA10 HOXA9 ID4 IFNG IGF2 IGF2BP3 IL11 IRX1 ITGA8 IVL KIF14 KIF18A KLF4 KRT14 KRT15 KRT17 LAMC2 LIF LMO3 LTF MAD2L1 MAOA MAPK10 MET MMP11 MMP13 MMP3 MMP7 MMP8 MSLN NKX2-1 NOX4 NR4A1 NR4A3 OLFM3 ONECUT1 PBK PDK4 PLAU PLG PRKAA2 RHOB S100A7 S100A8 S100A9 SALL4 SBSN SERPINE1 SFN SFRP1 SIX1 SLC2A2 SLCO1B3 SOX9 SPP1 SPTA1 SSX1 TAGLN TGM1 THY1 TIAM1 TIMP1 TP63 TPM1 TRIM50 TUBB3 UBE2C WT1 XDH

Column: 41598_2025_88882_MOESM1_ESM.xlsx-Table_S5_prognostic-Table_S5_The_information_of_7_prognostic_anoikis-related_hub_genes
Genes (7): CRABP2 CXCL1 FRZB NOX4 PLG SERPINE1 TRIM50
